Source: Rummagene, which extracts columns of genes from supplementary tables. Genes are given as human symbols even where the study used another organism, and not in the table's order.

Genes (288): TAOK1, SIPA1L2, PPP1R15A, SDCCAG8, NDRG2, LIAS, TSSK2, THBS4, MKNK1, RMP64, HAO2, KCTD14, TREM1, ACVR1B, ADA, HSPA4L, IL33R, TK1, CLEC7A, NEO1, CCL5, FTHL17, PARP12, ACOT9, CTTN, EIF3J, STK11, ROMO1, LRG1, NREP, HDC, CYP26A1, MAT2A, IFITM5, EEF1D, IER3, IL2RB, TRIM58, HIBADH, FGA, TCP1, EIF1AX, OSBPL11, NINJ1, RPP40, HLA-DQA1, INKA1, SCIN, ADAMTS17, HNRNPLL, MRPL24, TLCD2, ZNF703, CD47, PROM1, EPB41L1, TRMT61B, ACYP1, N4BP2L1, MGAT5, CAPNS1, NBPF10, MMP10, NR2C2, MGST2, CFAP418, TRAF1, ARAF, DOHH, CD69, WDPCP, YPEL2, TMEM86A, HSD17B10, MAGEL2, MIS18BP1, LETM2, SCRN1, TMTC2, DIPK2A, MYL4, CCDC171, CRIP1, ZCCHC12, CHEK1, BLM, DYNC2I2, PJA1, GPSM2, ABCA2, ERCC8, ARFIP1, ZBTB32, ZNF367, IDO1, FOXO3, RIMOC1, FCER1G, PMF1, RAB4A, ST6GAL1, DHCR24, SCPEP1, ARL4C, IDH2, FARP1, CCL1, ZNF608, IL10RA, LRRC14, SLC9A9, CNGA2, SERPINA9, BIN3, DKC1, C12orf56, HMOX1, TMEM50B, RREB1, TMEM115, RBBP6, EIF3G, BATF3, RHBDD3, PLEKHF1, KIF4A, EML5, TNPO2, KIF18A, PPP4R2, SETD4, PDCD4, CHSY1, ENPP3, TAF4B, SLC1A1, PDXDC1, FAR1, ROPN1B, ST3GAL5, DUSP12, STYXL1, UPK2, CRMP1, MAP2K2, BBS10, PPL, USP47, RNF10, GNB3, IMPA2, MTCH1, ZNF740, ADCY3, HACD2, C9orf72, TTC39B, SEC61A2, GZMB, TMEM100, DNAJB6, RNF167, MARK3, CD46, DYNLT3, TYMS, ITGAM, SPAST, ICAM4, NAB1, ACBD6, GCNT1, MRPL36, PNPLA1, H1-0, MTAP, ZCCHC18, CYB561D2, PPP1CA, RAD51C, GALR1, NCAPD2, ETS2, NCF2, GATM, RFXANK, PLTP, ICMT, PTP4A3, GMNN, PCK2, SGPP1, CKM, APOC2, ASAP2, ST6GALNAC3, PSMG2, CNKSR2, SUMF1, MERTK, UGGT1, KDM3A, RRM1, SLCO2B1, MED31, MRPS25, AP1S2, TSPY1, EIF1AY, CAPG, SOD1, GSTO1, CSRNP2, STC2, CNNM4, PLA2G12A, APOE, GRIK4, CNDP2, NLN, PAQR4, SGF29, GFM1, ARHGAP21, YPEL5, NRBF2, FOXO1, RPGRIP1, TWSG1, SUFU, HOXB4, MAN1A2, ENPP6, FAM161A, ACY3, RGS13, HVCN1, ICE2, TRIO, IL34, MRE11, SLC30A4, TBL1X, CHCHD10, STX1A, TMEM87A, KLB, ALS2CL, PIP5K1B, TUG1, ANKRD6, NHERF4, RIN2, HEATR3, MANSC1, WBP4, TMEM216, PTGIS, RAPGEF2, MSR1, GRM7, PAX3, LIMD1, TNNT2, DGKZ, RGS4, TMPRSS15, EIF3K, EEIG1, TRAIP, DPYSL3, RBBP4, ARHGEF33, CNN2, ACSL6, RNF145, TMBIM1, MRGPRE, TP53I3, KRAS, CENPS, MRPL12, NNAT, ELP5, GTF2B, DNAJC16, UBE2D2, TMA16
Column: 41467_2021_22975_MOESM7_ESM.xlsx-4_Genesets_used-Unnamed_158
Caption: the core eTreg cell genes, including BATF, CCND2, CCR8, TNFRSF18, and VDR, (Supplementary Data **4**)  Supplementary Data 4

Genes (290): AP1G2, RAN, WDR74, CA7, OLA1, POFUT2, PSTPIP2, MYH11, SCLT1, GPR15, RAPGEF6, PPIL2, MGAT5B, SLC39A6, NME4, RAPGEF5, TRPM2, CTBS, EIF2AK1, NBL1, SCAF4, FXYD5, KRTAP13-2, TANC2, CHRM2, CAPN2, IL1R2, IL10RB, ACTN1, ATP6V1C1, SYT11, TSLIG3B, UXS1, PCGF2, TRIM46, SSH1, MRC1, RGS17, AXIN2, DNAJC13, TTC3, NRP2, CRLF3, MAT2A, IL20, DNAJC2, EEF1E1, BID, MAP1LC3A, PIK3CG, BAMBI, CDCA3, LDLR, PTPN22, PRAP1, ST8SIA1, SLC9A5, CDC37L1, TNFRSF10A, COMMD10, CEP164, STING1, NLE1, IPO5, GPM6B, NF1, NAALADL2, CMKLR1, TMEM11, PPM1G, EXOSC7, ZNF296, ANXA1, MUCL3, HLA-DMB, ATP13A3, GKN2, HDAC8, RANBP10, ZDHHC24, SREBF2, RIPOR1, SCAMP1, TNRC6B, LMCD1, ARL4C, BTN3A1, SERHL2, ROCK1, CAPZA1, LRPAP1, UBXN1, JADE2, WARS1, MPZL1, ERMP1, TCEAL8, WDR77, ZNF436, UEVLD, ITGAM, IL33R, JAKMIP1, NIBAN1, MRFAP1, MRPS2, PCBP2, ZFYVE28, CHCHD7, TMEM62, MRPL38, DDX27, CIITA, SLC22A23, ABTB3, DUSP1, PAM, LYST, CRADD, FAM111B, NFKBIA, ANK1, FTL, VCAN, LRRC61, KRT76, FLRT3, MICAL1, CBX5, L1TD1, XPOT, ERI1, ATL2, KHDC1L, PSME2, SMC1A, RBM22, USO1, ARHGDIA, ASB3, IL12RB2, TSPAN2, EDEM1, PKD2L2, FRRS1, CD86, AFF1, ZNF669, ICAM4, GOT1, BICRAL, RALGPS2, RNF113A, MCCC2, CEBPG, AMZ1, ZBTB32, BTBD19, GABRR1, TUBB4B, MLKL, HDAC2, GALNT4, MAGEF1, ZBTB7B, AFP, UBASH3B, HIBADH, RHCG, LGALS3BP, ITGAL, BUD31, RMC1, XDH, COPS7B, IL18R1, AAK1, TARS2, RBPJ, MBOAT1, TRAT1, CD59, BAG2, SNAI1, MLEC, DUSP6, HDAC6, SLC66A1, GPATCH2L, PDE4B, CRTC2, SLC29A2, DUSP5, KCNK6, PRIMPOL, USP3, RB1CC1, FOXO1, TSR1, WDR4, FYB1, AGO4, CFL1, HOXA9, TNNT2, BCAS2, SYNGR2, CIAPIN1, ENTR1, HSPD1, MSL3, TRAPPC5, TEC, ITPA, HLA-DMA, GNA11, MRAS, CCR5, ENTPD2, LMTK1, OSM, TOP2A, RPS6KB1, GRAMD2B, PSMA6, BATF, DFFA, FFAR2, PPT1, NUDT12, ACVR2A, IMMP2L, HAVCR2, TTLL12, VILL, VRK2, LSS, NPY1R, COX14, SLC4A7, NELFE, BCKDK, EMB, SCNN1B, ARHGAP26, ARV1, HIP1R, PRR32, ZNF839, LYN, ISG20, RASSF5, PPM1L, ZNF30, SEPTIN11, RTN4RL1, LTK, B3GNT2, MRPS10, GPC6, ARMCX3, CA1, ACAA2, UBE2N, PDZK1IP1, APAF1, EME1, VAMP3, RPRD2, HNRNPA3, TGFBR1, CDK10, RAPGEFL1, WDR90, KLRK1, MANBA, LIN7A, RAD51B, COTL1, FHAD1, SOCS1, GNPNAT1, HPCAL1, CISD1, PNMA8A, TANC1, MAP4K4, BRWD1, MAPKAPK5, DKKL1
Column: 41467_2021_22975_MOESM7_ESM.xlsx-4_Genesets_used-Unnamed_159
Caption: the core eTreg cell genes, including BATF, CCND2, CCR8, TNFRSF18, and VDR, (Supplementary Data **4**)  Supplementary Data 4

Genes (289): KIF5A, GET4, CDCP1, PRDX3, DDX49, PIN1, GPR12, KLHL26, DEXI, GIMAP5, CPLX1, SYNDIG1L, ZDHHC23, CDK16, MAFA, KPTN, CYP26A1, LAT, FRYL, CD37, AMIGO2, NAGK, NFE2L3, ALOX15B, F2RL2, LYPLA2, MRC1, CAPZA3, HBQ1, FBXL12, RAB18, PIWIL2, INTS6, ITPR2, ETF1, PFN2, SFTPC, LAP3, SLC16A1, UBL3, KLK8, STRAP, PTBP1, ABLIM3, TOR1AIP1, NFATC3, GAP43, SLC5A11, RNF157, RNF214, AMER1, BTN3A2, SAP30, CNR1, HSPA4L, GOLGA7B, TOX, GRK3, KIF2A, UGGT1, ENTPD3, SAE1, RAP1B, SNCG, PIM2, LMOD2, MIDN, HDHD3, ITPR3, NUP50, COX10, ZNF573, MTCH1, ZDHHC15, VIPR1, TIMP1, SESN3, IL6ST, COL6A3, GAR1, SLC5A3, SWI5, PES1, BLZF1, ANXA2, ARPP19, DENND2D, PLCH1, PIGV, CYP2S1, POLI, NUDT1, DKKL1, VAV2, HNRNPK, COL23A1, CCNO, ERG, THEMIS, TFEC, COQ7, KIF14, RPN1, INTS15, DPP3, MARCHF2, SEPTIN3, LRRC1, PIP4K2B, FCMR, ATP10A, LTA, DNAJB12, SCMH1, TNFRSF1A, TIMP2, CD247, P4HB, OIP5, XRCC4, LDLRAP1, HOXD12, ASXL1, LHFPL6, ABCA7, CD3G, AKT3, CKAP2L, ABCA3, MBOAT7, SLC2A3, TRERF1, SCD, FGF3, ATP6V1G1, STEEP1, MYOCD, SLC2A2, ZFP36L1, BCL7B, COPRS, RHOC, ACKR3, DAPL1, POLR2G, OCRL, LBHD1, BRIX1, STUB1, COMMD1, TRAPPC6A, RAB3IP, HSPB1, HS3ST6, CCNG1, OXTR, TMEM9, PIK3CG, FILIP1L, MAP2K1, PIAS2, FBXW9, RNF32, RPL22, CHCHD7, CNTFR, EFCAB10, MBD4, EIF2AK3, SSH2, BDKRB1, SLC67A2, DIPK2A, DOK1, SYTL3, SKAP1, OTUB2, VPS13A, ITGA4, UQCRC1, NPHS2, RNF10, REV3L, IDNK, MRPL4, HES6, EMC9, DORIP1, DENND6A, APLP2, HLA-DQA1, RNF19A, RHOA, C3orf70, IER3, NTHL1, PMEPA1, CTLA4, REXO4, FAM171B, INF2, CEP72, EFTUD2, LZTFL1, AURKB, MED31, NPAS3, TSGA13, APPL1, LARS1, CCL4, CUBN, SDC3, JUND, ZNF337, SLC10A6, TGFBI, CCL28, TEX11, FBXW4, RMND1, KRT14, PIP5K1B, PPIL1, CHGA, KRT7, C4B, ZNF608, PLEKHM3, SLC22A2, NEU3, MAP4K2, GLB1, GPHRB, CCDC186, SCNM1, FEN1, FASTKD4, CTSF, CXXC4, CDK5RAP1, FAM135A, MB, HEBP1, VCF1, ZFYVE19, PLS3, GCNT1, KCNMB4, TLR7, PELI2, FNTB, SAR1B, PGGT1B, CDCA7, LMNB1, BDNF, MACROD1, PSKH2, FAM169A, NDUFAF3, DENND11, LIF, NBEA, PRDX5, S100A11, ANKRD37, TTF2, CSF1, NDUFS6, RD3, EIF2D, ZBTB26, EMID1, PLEKHD1, RBM10, PPP1R21, VOPP1, DPYS, DHX29, HAO1, SKI, SMAD3, KCTD16, ZNF623, RPTN, WSB2, LMCD1, CDC23
Column: 41467_2021_22975_MOESM7_ESM.xlsx-4_Genesets_used-Unnamed_160
Caption: the core eTreg cell genes, including BATF, CCND2, CCR8, TNFRSF18, and VDR, (Supplementary Data **4**)  Supplementary Data 4

Genes (285): TCF21, CD40, DSTYK, GPR180, ZNF652, CLCN7, ORMDL3, UTS2R, HSD17B3, HOXC13, F8, EEIG1, P2RY13, CALM3, SQLE, FAM107B, TAGLN2, NMT2, KCNA2, HSP90AA1, ANKRD45, LRRN3, TFF2, CHAF1B, NR2C1, TMEM9B, TYW1, C4orf46, CTDSP2, NKTR, EFR3A, GPR61, RCOR1, DTL, IDH3G, MICU3, DMTN, HLF, ADORA2A, SHLD1, ABCG1, ANAPC13, CEACAM7, PHF1, YPEL2, SLC39A8, KLHL9, TC2N, WASL, FST, PSMD12, MPPED2, DARS1, AXIN2, SHMT2, TSPAN11, ST7, ZFP62, KRT28, EPS8L1, IGFBP7, ZNF521, DYNLL1, CNN3, PEPD, STK16, SEMA4A, AHCY, PIK3C2A, PPP1R14C, CHTF8, MGAT4A, SLC39A10, ALPK2, TNRC6C, CTSV, RMND5B, FGF12, MAPK1, EHD2, SEMA7A, KNL1, PLEKHO1, PAGR1, CARS1, MCRIP2, DERL1, DCAF4, RBBP8, RPL26L1, TBL1X, EMILIN3, ZNF736, AHNAK, CAMTA2, SLC35A2, IDE, POGLUT2, ST8SIA2, SIPA1L1, NRK, DAPL1, PDGFC, VPS37B, PARP8, ANXA4, DLG4, DEPDC1B, MARCHF6, COX7A2, SLC41A2, DUT, RANBP1, NIPSNAP3A, PDHA1, RAB3A, RIGI, PRKCZ, MVB12A, PNPLA8, ALYREF, METAP1D, WNT2, KIZ, GPR15, CLU, SPANXC, ARHGEF18, TRPT1, HIP1R, YPEL5, MRPL48, ORC2, LYVE1, LSR, FANCE, CXCL13, DDX59, BRIP1, FANCF, IL10RB, IGF2BP3, CCR7, AP1B1, FYRD1, ZNF516, TRIP11, GRN, PPP2R5A, RNF150, CLEC4D, TSPAN31, PHLPP1, IL4R, OCIAD2, LPCAT2, MANF, CYTH2, CHCHD10, CCDC91, SH2D1A, MITF, DRAM1, NICN1, CAMK1D, MAP7, BHMT, CCNH, MGST3, TUBE1, DAW1, ACP1, KIF3A, LXN, TRAFD1, SLC16A5, RPS19BP1, FAM114A1, FAM174B, EIF2S2, RASIP1, ADRB2, TMEM209, RASGRP3, GALNT2, NEDD4L, LEP, TFDP1, OXSM, PIK3CB, PHKG2, WRAP73, SIPA1, ARHGAP45, SCN8A, MFAP1, MTNAP1, PRNP, TMED4, RRM1, PCM1, NEK8, DUSP14, STXBP3, KCNV2, MLANA, TOR1B, AFG2A, ARRDC3, NABP1, UBE2I, TATDN2, CHLSN, PSEN1, SLC25A42, VSIR, TLR3, RHOH, P2RY14, MCCC2, ARV1, SASH3, CAMLG, KIF13A, F13A1, P2RX4, MR1, MEDAG, CEP55, TNFAIP8, CD200, PSMA4, MMD, MFHAS1, MSMO1, MYO5C, HDGFL3, RERE, MKI67, RAD51B, DCTN2, SH2B3, TMEM147, MTHFD2, FBP2, RELN, ZIC1, CRX, SLC35B2, MYO7A, TRIM3, PI4K2A, SDS, SEC11C, FBXL15, NCOR2, GNL3L, GOLGA8H, HPR, MTR, GIN1, SCGB1A1, TAPBP, SAMD3, DNAJC16, TIPE2, EML3, PKD2, CPSF3, KIF18A, SLC5A3, HLA-DOB, ZNF266, RPL30, PLA2G4A, PLXND1, ZEB1, KHSRP, LRG1, PDCD4, DEPDC1, WDR54, DYNLRB2, PRDM1, CBLC
Column: 41467_2021_22975_MOESM7_ESM.xlsx-4_Genesets_used-Unnamed_161
Caption: the core eTreg cell genes, including BATF, CCND2, CCR8, TNFRSF18, and VDR, (Supplementary Data **4**)  Supplementary Data 4

Genes (293): CCL4, KRT33A, SDHB, SLC30A1, IL15RA, HYCC2, CMSS1, COPB2, NR1D2, JAM3, GADD45B, IFI27, C19orf25, RNF144A, DHRS3, KIDINS220, GPR63, EPHX2, C1orf21, GMCL1, REEP5, MTSS1, RP9, WDR77, SCD, HPCAL1, SLC41A2, PROCR, TAPBPL, IQCH, TSPAN13, EMD, TTC7A, ACSM3, DOCK7, HLA-B, LFNG, EIF3H, USP2, E2F1, CDIPT, ZFP36, CCL7, CHID1, CDC42EP3, ATP10A, SLC25A18, CCDC34, DRC1, ATRNL1, SERINC3, GJA4, HSPE1, JDP2, MORN1, SMPDL3A, SLC29A1, GMPR, SERPINE1, IFIH1, PSMA5, C1GALT1C1, C9orf78, MAN2C1, MYO1F, RRP1, RARS1, RFX2, MYPOP, SLC39A10, ANXA2, SPRR2F, TPCN1, UBR4, BUB1, OSBPL5, RABAC1, ZDHHC20, BZW1, EML3, LIMA1, UTP14A, EOMES, MID1IP1, HERC4, DBN1, BEX3, PATJ, NPC1, POU4F3, RPS26, RRM1, EXD2, ZNF638, GGA3, BID, GIT2, SBK1, SCAF1, STARD3, ST8SIA6, B3GALT4, PRIM2, DNTTIP2, CTLA4, HMG20A, SLCO2A1, BDP1, CCR4, CSF3R, SLFN5, GABARAPL1, CPT1A, DYNC1I2, L1CAM, KBTBD11, RNF113A, CKS1B, CLDN23, SLC27A2, CALB1, RAB12, BRCA1, ROS1, PIGH, PAN3, CCDC122, CCDC47, ALOX15B, FABP3, TNFRSF10D, TIPE1, EXOSC2, ZIK1, SNAPC5, EXT1, HELB, RHOC, COPRS, FECH, RAMP3, SNRK, MVB12B, GPC6, FAM234A, ZNF629, CISH, SLC37A3, CYB561D1, ABCC4, PRICKLE3, GLIPR2, MAF1, AKAP10, GPATCH4, DYNLT1, NMU, PRKRA, ERLEC1, IDH2, KIF11, LMO2, MAMDC2, SYK, ARHGAP19, MAP4K5, HS1BP3, HOXD8, H4C14, SCN2B, TNFRSF25, IMPACT, EIF2AK2, SPRY2, PDK1, ZNF335, ID4, FANCF, NPEPL1, NEK11, DAP3, CNTN1, CRYAA, FNTB, TNRC6B, FOXO4, MMP12, PBX4, PRXL2A, ARL1, PRKAB1, PRR14, KRTAP3-3, GRINA, MYO9A, ENGASE, GEM, UGGT1, ARL4C, SPATS1, GOLIM4, STARD5, DESI2, POGLUT3, ENC1, ITPR1, RALA, HLA-DOA, PLAUR, IGSF8, PA2G4, NUB1, CCR2, REX1BD, RHD, PRG2, TGFA, OR10AD1, CFLAR, FAM169A, GNPTG, DDX50, UBE2L3, ZFAND4, ADCY9, SSX2IP, PBX2, OAS1, C1QBP, TMEM179B, HSD17B8, GALNS, CLEC4E, IL13RA1, EIF3B, ATP6AP2, FGD2, RBM41, IVD, TOR1B, BPIFA1, FAM120AOS, TTC19, SRPK3, RIPK2, PDE2A, FZD1, LRRC2, EVPL, KCTD21, SEMA6A, MCOLN1, PTTG1IP, UQCC1, BRINP2, CTNNAL1, CCL17, CDKN1A, AK5, HSD3B1, ATP6V1C2, DGKH, NIT2, CCDC88A, UBR2, GNAT2, SLPI, VAMP8, RPL7, TCEA2, MYO19, PHIP, FRAT2, PATZ1, CFAP206, IQGAP1, KIT, MAK16, SCGB3A2, LY75, CA3, RGS7, SELENOM, PRKX, RANGRF, MAP3K7, CCDC92, ARL6IP1, LGALS3, PLXND1, CMTM7, COMMD1, MUC16
Column: 41467_2021_22975_MOESM7_ESM.xlsx-4_Genesets_used-Unnamed_162
Caption: the core eTreg cell genes, including BATF, CCND2, CCR8, TNFRSF18, and VDR, (Supplementary Data **4**)  Supplementary Data 4

Genes (286): DCAF12, DIRAS2, EIF3J, SLC35F6, GSAP, TRIR, ACTR1B, DDX39A, FDX1, STOM, RPL3, CD28, FBXW11, SERPINB9, MAP3K5, NTAN1, PRSS23, TAS2R4, GFM1, KPNA5, PRPS2, LARS1, CEP250, MAK, ASXL2, LRRC32, GPR83, AMH, BTN3A3, PLSCR1, FAM199X, MFAP5, MIER2, POMT2, ANXA1, SPICE1, ALPK2, LPL, ZDHHC2, USP34, OBI1, ADH1C, UPK3A, ETV6, RBCK1, BRD4, FAM163B, FAM193B, TOX2, OTOR, CPOX, VAX2, TIPARP, ATP5MC3, KLF10, TGFBR2, HIVEP2, PSAT1, HABP4, SENP2, HOXB3, HSP90AA1, LRRC75A, P4HB, SLAMF1, SNRNP25, PRKAR2B, BID, FAM181B, HIKESHI, GPANK1, SYF2, TGM4, ZNF354C, PES1, ITGB5, IP6K1, SHB, KCTD17, EID3, ZFAND2A, NFKB1, F7, BICD2, TMX4, C3orf70, CASK, OLFM4, ALG11, EARS2, HMMR, SYAP1, EBPL, MRPL28, PSME2, IGSF3, SNAPC4, SCMH1, KCNA2, PRRG2, DCTN3, ESM1, C1orf159, PITPNC1, SPIC, ENPP3, HLA-DQA1, PARP12, IGDCC3, SNX24, IFNG, AHNAK, SLC36A1, EVL, RBM34, PBK, ZNF106, EMC9, ANKEF1, GTPBP6, HERC5, NAMPT, PEX6, MAPK1IP1L, CPB2, MAT2B, RNF125, ACADSB, MT1E, LSM12, EIF2AK3, RAD51AP1, KDM5D, SLC10A2, TOB1, KISS1R, VPS28, VBP1, CEP83, EIF3C, DNAAF10, PSMA2, DHX30, ABCB4, PRMT3, EPB41L1, SLC39A4, EEF1E1, TNNI1, INHBB, ZNF564, ZNF585B, ITGA2, MOCOS, TGIF2, MRPS18B, GPR6, ACTA1, TAF4B, ROCK1, SS18, CDC14B, CEBPZOS, RNH1, MKRN2, PSMG2, CMPK1, SMAD3, ENY2, MAU2, PPM1B, KCNJ15, INPP4B, COA5, FUS, PHPT1, RYR1, RCBTB2, MYBPH, ELF2, RNF10, ACTRT3, LMNB1, GJA1, RGS12, XKR6, FBXW10, JUNB, CXCR6, DCBLD1, MFHAS1, ENO1, VAC14, GCNT7, HTATIP2, RAD51D, DNMT3A, CD79B, HFM1, RASIP1, ZNF474, MATN2, AMER3, TSPYL4, KIAA1217, COMT, SLBP, PIK3CG, RBM28, ARHGAP17, CACUL1, RHBDL2, OSBPL3, MAP4K4, AAK1, RWDD1, CD82, AHRR, TPI1, CCT7, TPD52, TOR1AIP1, SAMSN1, KCNH2, CALU, L2HGDH, PLPP1, TM7SF3, PI4KA, GTPBP4, CASP4, MYBL1, HSF2BP, FLYWCH2, TMEM140, BAG5, MYL12B, SOCS1, LRRC57, LPP, CTNNB1, ANGPTL2, TMEM121, PRC1, KLF9, KDELR2, TERF1, SLCO4A1, MBD1, OR5I1, NPHP4, CD2AP, CNOT3, NUCB2, USP14, CCNC, PJA1, MYRF, DCTN5, ID3, C1GALT1, RAB14, NDUFB2, MSI2, ABCA7, IL36RN, PDCD11, LOXL4, ACSL1, AEN, MAGEH1, ARHGAP5, SEMA4A, XPOT, TMEM64, PARN, FAS, SLC12A2, TBC1D2B, CEBPB, ATP2B2, TANC1, ELAPOR1, MICAL3, ANG, TPT1
Column: 41467_2021_22975_MOESM7_ESM.xlsx-4_Genesets_used-Unnamed_163
Caption: the core eTreg cell genes, including BATF, CCND2, CCR8, TNFRSF18, and VDR, (Supplementary Data **4**)  Supplementary Data 4

Genes (281): BCKDHB, PXN, SDHAF1, UNG, CLIC4, BICD2, RALGPS2, SLAMF8, BANF1, RIGI, GZMK, BBS12, BRD9, MT1G, CNDP2, SIK3, CYP1B1, SNED1, PCED1A, RNF207, CTNS, TALDO1, CSTF3, FAM120AOS, SMAGP, CHORDC1, UBE2B, LRRC66, CENPS, LUC7L3, CD200R1, MBD2, ZNF212, TMSB10, PLBD1, RNF167, PLXNA3, KCNAB2, TUBA8, TP53TG5, BCL7A, ANKRD1, CD37, UBAP1, PCCB, SPAG5, GTPBP1, OXR1, ZNF239, FAM221A, ENPP7, LHX4, MYL9, CCR2, RGS4, EIPR1, SVIL, FCGR3B, PIK3CG, PCYT1A, B4GALNT4, PSMA6, VAT1, INTS9, HSPB7, HOXA1, SLC16A1, MEOX1, NDRG1, RNF19A, CDK2, CDC25C, HOXD13, PRG3, DYRK2, HIVEP2, CDR2, ETV6, IPO9, PDE7A, CWF19L1, PEX12, SSH1, PCLAF, CAVIN1, TFDP1, MARS2, CCR7, DSN1, PPIF, RARS2, PIEZO2, DPH6, TMX3, PPP2R2D, TRMT2B, CKS2, CD2AP, RASA1, HILPDA, FCGR2B, ATP8A1, MAPK1, FEZ2, SESN3, MTMR12, ALOX5AP, TPST1, PRDM5, PSMA5, ILF3, COL15A1, RREB1, PHACTR1, VPS41, DNAJB12, PHETA1, WDR12, IFI30, DCTD, CIAO1, B9D2, USP15, PPP3R1, CELA1, SYNM, PRMT3, SLC43A3, ENTPD5, CDCA8, FKBP1A, ALCAM, PSTPIP1, DNMT1, TEX9, HMGCS2, MTG2, ESCO2, DBP, RANBP2, SUV39H1, PMS1, ABHD8, RAP2B, STAB1, YTHDC1, ABCA5, LPIN1, LYSMD2, BBC3, POLE4, CHID1, HSPA1B, PDE6B, SELE, SIPA1L1, MSL2, ACSL1, HYI, GNAQ, CEP76, LAX1, RNPEPL1, SOAT2, POU6F1, PDGFRA, MRM3, CSTB, ZDHHC5, MACO1, ENO1, ELOVL5, TNP2, DNAJB1, FIBCD1, EFCAB10, MYO7A, LAT, ATP6AP2, PREX1, AFG2B, EIF3J, COL6A2, TAF15, RGS19, IL15RA, TMEM176A, POLR3D, BAIAP2L1, CSF2RA, CTNNAL1, GIMAP4, RAP1B, ICAM2, TAB2, DNAJC11, GGT1, CABS1, GMDS, MALT1, GMPPA, CTSL, NUFIP1, EMSY, TUBGCP2, RHOH, PCK2, SMIM7, ENO3, TM9SF4, LSP1, SPCS1, STRADB, ARSG, TEX15, MYADM, CEP170, RPP40, EEIG1, GGH, GNAZ, TCEANC, NEURL4, STRN4, FNDC8, CFAP107, UVRAG, BLNK, CBFA2T2, SDK1, ASAH1, B4GALNT1, NINJ1, EMP3, TIPIN, DYNLL1, ITGAE, HINT1, S100A1, KMT2E, CALCRL, EVX1, DOCK10, ELP5, EFL1, CDCA7L, SCARF2, IL1RAPL1, TLE1, KLRG1, GHSR, EIF4A1, PPP6R3, IL5RA, MAN1C1, SECISBP2, CRYL1, DDIAS, IMPACT, BLM, ALKBH7, CAD, FHL5, UBALD2, CAPN6, SLC11A2, SLC66A1, MPP2, BCKDHA, MTCP1, BCAS1, SPOCK2, DYNLT3, ATF7, APOOL, LRRFIP1, IRF5, ALG8, SLC6A13, BCL2L1, GGT5
Column: 41467_2021_22975_MOESM7_ESM.xlsx-4_Genesets_used-Unnamed_164
Caption: the core eTreg cell genes, including BATF, CCND2, CCR8, TNFRSF18, and VDR, (Supplementary Data **4**)  Supplementary Data 4

Genes (291): CCRL2, SEC23B, ISG20, ACOT12, NRBF2, DTL, FAM47A, PTEN, LY96, MMP8, PLAC8, HOPX, RMDN3, ANKRD13B, PUS3, R3HDM2, TMEFF1, POLR3D, IRF2BP2, ST8SIA4, ITPR3, CREB3L2, KCTD12, LSG1, ARHGAP26, TMX1, MACC1, RGS17, PLEKHG6, IL15RA, AMIGO1, UBXN2B, TMEM45A, CMTM8, TNFSF11, PNISR, HMGA2, IGSF3, CYFIP1, HACD1, FAM91A1, SAMD8, RHBDL2, CUX2, ABHD15, RAB3IP, RAD50, RCBTB2, PRMT9, RNF167, RAMP3, LARP1, FAM120C, ZC3H12B, CREM, GNRH1, SCML1, WDR5, UGT8, ANKDD1B, NUDT7, SYTL1, ZNF224, LAGE3, ARL3, ORMDL2, INPP5F, INPP5B, MC5R, EIF4A1, ASPHD2, GABRR3, IL10, POLH, C3orf80, DYNLT2B, CHD4, RCC1, SPTBN1, GAREM2, IFNGR1, RAD23B, CD209, MAB21L3, OGT, NUDT19, DGUOK, TM4SF1, ARL10, OMA1, CYP26B1, SLC40A1, SAT1, TRAF3IP2, PEA15, DIRAS2, MYADM, PCYT2, HMBOX1, ZNF107, RITA1, DBI, EFNB2, PRM2, CEBPZOS, MAPK3, BPTF, CIAO2B, TOX, H3C1, SARS2, PIP4P1, IL12RB2, CASP4, MPND, MGAT4A, GLUD1, NHLRC3, DONSON, PPP2R5A, ENTR1, PTGER2, PRDX4, COQ8A, ABCF3, ATXN7L3B, ZNF689, MTFP1, ABI2, NRG1, GBP4, CT55, SACM1L, BZW2, CCL5, SSR1, ANGPTL1, PMEPA1, COBLL1, HTRA4, SQSTM1, MCUB, PCSK7, TERF2, POLE2, TFG, EIF3K, HIBADH, FOXP2, TRPM7, RCC1L, EEA1, SHF, ADGRG3, CHMP5, SCAND1, PROB1, ZNF619, DMAP1, TBL3, HSD17B7, SOWAHC, PCBD1, ID1, TBPL1, FBN1, EIF4A3, PRELID1, UNC93B1, MTCL2, CCDC24, TPPP, SH3BP2, TCFL5, AKTIP, LMCD1, BSPRY, OR52N4, TMEM65, KXD1, RAB38, RANGRF, NPHP4, WDR82, SAP30, PLOD2, OAZ2, APOL2, COMMD10, SHCBP1, ATOSB, UBXN11, MAP7, HLTF, OTULIN, DNAJB6, MAP1LC3A, AP4E1, RSAD1, TBCA, ERP29, TSGA10, PANX1, EXOC2, RPL36A, MCAM, SLC17A4, INPP5A, CDH16, HAPLN3, CD74, KIF27, DOK1, RRP9, SMIM3, ZBTB20, CD2, SPICE1, SMAP1, ZNF467, SEPTIN9, GRN, DAPK1, GEM, ABHD5, SLC2A1, MRTO4, PI4K2A, PPME1, CAP2, CENPU, NXPE4, TWF2, RAB11A, CAMKK1, TMEM212, MAN2A1, GNAQ, EPHA6, ELOA, FIGNL1, CDKN3, MBIP, CABP2, PRMT7, HAPLN2, KIF11, CSK, ZC3H12C, OPTN, RASSF6, NAP1L1, TUBB6, GBP5, SLC7A10, SDC3, PEF1, UXS1, SMAD1, MME, STAT3, EFR3A, TRAPPC10, FAM209A, ZBTB2, CAMK1G, SLC12A7, ACSL4, EVA1A, GREB1L, SLC39A6, SMARCD2, SLC2A10, UBE2H, MRPS6, RPL7, FBXO5, GJB2, ROBO1, RRAS, H2BC12, LATS2, GLT6D1, PRKCZ, CALHM2, DCLK3, PSMB6, ENTPD2, SORL1, ARHGAP35, CDV3
Column: 41467_2021_22975_MOESM7_ESM.xlsx-4_Genesets_used-Unnamed_165
Caption: the core eTreg cell genes, including BATF, CCND2, CCR8, TNFRSF18, and VDR, (Supplementary Data **4**)  Supplementary Data 4

Genes (285): SYNJ2BP, STAM2, PLEKHG2, TRAK2, PREX1, SLC30A4, UCKL1, YBX3, FBXO8, CSPG4, POMT2, PRC1, LTV1, EIF3J, HHIP, ARHGAP25, THY1, TOX, MFSD8, CDC16, NDFIP2, NADK2, RMDN1, RARG, CFAP95, TIAM1, KDSR, IDS, KAT8, WDR81, RAB1A, IGF2BP3, NEIL3, FCER1A, SLC16A1, CBL, RBM6, MAN1C1, IFI27, CLNS1A, LAMA3, PRDX6, PRPF19, GAS1, ZNF639, NDUFAF6, RAP1GAP, FAIM, MARS1, ATP5F1A, VSIG1, SMG1, LEPROT, IFT27, FRS3, AK3, GNB4, PLAT, C1QTNF12, STK26, IL4R, RALGAPA2, ASAP2, TNF, FCGR2B, THBD, BLOC1S6, PHF20L1, PELP1, ZBTB20, ZBTB8B, CCL2, RGS16, AQP4, BAX, ATP6V0D2, SLFN12L, GNG12, MACROD1, SDF4, SLC25A19, BST1, NFE2L2, GJC2, AGK, RENBP, LAMA5, POMGNT1, GBP7, RNF150, HGSNAT, XRCC5, CHAD, THAP12, CENPN, CD160, DDB2, TIMM10, TLCD3B, ZC2HC1A, DIO1, TBL2, ACO2, MST1, TFAM, RGS14, PRKAG1, TFCP2L1, CACNG5, CERS6, VCL, SNTB2, RAB11FIP4, GRK6, NICN1, BLNK, SCYL1, GRAMD4, FBXO7, TPST1, SDAD1, IER5, CATSPER1, FADS6, RAD51B, PSME1, MBP, IBTK, GCAT, TRNAU1AP, RIMS4, MAP7D1, VPS35L, SETD4, LBP, PLA1A, CDC50B, GMNN, PACS1, WDR91, TXNIP, SPAG8, CKS1B, PHYHIPL, PTPRM, HLCS, TNFRSF13B, WWC1, SEMA6B, GPT, ENTPD3, FRAT2, INPP5B, ZNF608, APBB1IP, SLC12A2, SLC68A1, PTMS, JDP2, CNGB3, RAB9A, WSB1, UNC5B, LRCH1, BRF2, SKIL, PHOX2B, MARCHF3, RIPK3, COBLL1, CBLL1, ERO1B, RGS4, ZNF143, VDAC2, TRAPPC14, BANK1, SCO2, TPI1, CNIH3, AGA, JPT1, PLP2, PHLPP1, PPP2R1B, PIGK, TTL, RTCA, PRDX3, ENPP7, HYAL3, CNGA1, H3C2, CENPA, ART3, CHRM3, CFAP141, PPP1R10, OXT, IFRD2, MRPL47, PBX3, UGT8, SLC35D1, TMIE, MAX, RBM45, MNMIP1, NFE2L3, TEC, PLIN2, ITPRIP, TREML1, SOWAHC, PTOV1, ANGEL2, EIF4G1, TMEM126A, IDE, IL6ST, MXD1, SAMM50, SESN2, RAB13, CREBRF, TSR1, DPAGT1, DAPP1, BCL2A1, RUNX3, IGSF8, CCDC71L, ECI2, BATF, CCNH, SLC35B1, MTDH, FAM32A, NTSR2, SLC7A1, SOD1, KLF7, LRATD1, DLX2, DAGLA, CCDC62, RANBP9, SOX12, MADD, NAB2, FANCF, MIER1, NAA38, POLR3K, KIF15, NKX3-1, RRAGA, TRANK1, FAM53A, CFP, MTFMT, H3C4, ZEB2, PHACTR2, RPH3A, MEFV, BAZ1A, RNF122, ATP6V1G3, VMA22, WDR43, DUSP4, PRIM1, SPATS2L, SRGN, ZNF777, ZFAND5, PIK3IP1, PRDX1, MAST4, ROGDI, INHBC, SAMD12, RPF2, IKZF4
Column: 41467_2021_22975_MOESM7_ESM.xlsx-4_Genesets_used-Unnamed_166
Caption: the core eTreg cell genes, including BATF, CCND2, CCR8, TNFRSF18, and VDR, (Supplementary Data **4**)  Supplementary Data 4

Genes (284): ZEB1, B3GALT2, SLC6A1, ZRANB3, NKX2-2, ZNF354C, CCL5, CBR1, MRPL9, NUP93, HIBADH, JAK1, EIF5A, ZNF667, IL1R1, GZF1, CNR2, ANKRD28, S100A16, HHAT, MTFR2, AIM2, P4HA1, HLTF, CD79B, ZMPSTE24, DRC1, ZBTB4, ROM1, GPM6A, AQP4, RNF150, ACKR5, LY9, CTSV, MELK, CDK5R1, NDUFC1, DNAJB2, UBN1, RCN1, CASP2, PMCH, ICOS, EMP1, CSF2RB, NSD1, CYP27B1, TYMP, NIBAN1, RAB1B, DEXI, PHPT1, ZBTB26, DPYS, ST8SIA1, STRAP, SOCS5, LTA4H, WRNIP1, RAC2, COX6B1, WDR82, C1R, SOS2, MVB12B, NOBOX, B3GNT7, EIF3K, COL25A1, HLA-E, AHRR, SLC6A13, ENPP4, EOMES, PRPF18, NMT1, DERL2, HHEX, OR1A2, SLC12A7, WDR75, FCER2, RAN, PTH2R, RNF141, GABRR2, ZNF490, HOXB2, HCCS, CRYZL1, DNPEP, RAPGEF4, EIF5B, LRRC59, AGAP2, FZD7, IRF6, NPTN, FGF12, RENBP, ZNF593, TPST2, TMBIM1, TMPRSS3, FZD6, TMEM202, HSPBAP1, TMCO1, SMPDL3A, PRKD3, RSRP1, TMEM106A, LAMC1, ACAA2, GLTP, MRPL36, COL8A1, SLC66A2, ARHGEF10, CELF2, KIF23, CRTC3, SERPINE1, PLAUR, GLB1, CIITA, AQP9, AP4S1, CLPP, RETREG3, MRPL17, FAF1, EIF5, SPATA9, DST, CTSB, CCNB2, PTP4A3, MTHFS, JMJD6, GMPS, C3orf80, DGAT1, HLF, INPP4B, RNF31, SMOX, SPINT2, MMP15, ATP5MC2, XPR1, TJP2, CPA1, LEPROT, ADTRP, KBTBD2, NOSIP, EPM2AIP1, H2AC25, CD99L2, GMNC, ALS2CL, GMPR2, GRHL3, GTF2I, PLK1, CRLS1, LANCL1, CTNNAL1, REM2, NEFH, NECAP1, VIPR1, RUMY1, ARPC1B, PMEPA1, B4GALNT2, ACP3, ADORA1, P2RY14, HARS2, H3C3, CACNB2, TIA1, NODAL, SELENBP1, BCO1, LAMTOR1, IL10RA, RBP4, KNTC1, TBCEL, FNBP1, OSBPL9, HECA, KIF2C, TFB1M, WWP1, PCCA, AP1S2, TBC1D4, STON2, SGK1, RAB27B, DOCK1, MCCC1, TULP1, SECISBP2L, SH3GLB1, CHST11, GUCY1B1, SPI1, TBC1D21, SP110, PSMC4, GSTA4, GNG10, SNX30, DDT, STAU2, HINFP, TTN, NDEL1, MSH6, SGCE, NXT2, ALOX15, HPS4, TXNRD1, MAT2B, DHODH, CYP24A1, RBM7, BRD8, EIF3A, CUL2, ATP2C2, OR2C1, KGD4, ACTA1, TMEM129, JPT2, CUEDC2, FGL2, GNAS, RARS2, ATP2A2, ALDH18A1, PCDHB11, SCEL, CCDC88A, GEM, NRIP1, SEH1L, R3HCC1, SCN8A, ZNF280C, CCND3, BTNL8, BTK, PIAS2, FCGR2A, SPA17, FSIP1, ODAM, SPATA6, ELP3, FBXO45, HNRNPC, TNFSF9, WTAP, METTL25B, MFSD8, PSMG2, ATOX1, PRDM1, PAPPA2, FABP12, PCGF1, ITPKB, GRAMD1B, ADGRG3, RHOH
Column: 41467_2021_22975_MOESM7_ESM.xlsx-4_Genesets_used-Unnamed_167
Caption: the core eTreg cell genes, including BATF, CCND2, CCR8, TNFRSF18, and VDR, (Supplementary Data **4**)  Supplementary Data 4

Genes (282): TEAD3, RALGPS2, TFRC, FAM47A, SCIN, ERAP2, DNAH8, SLC22A5, RFTN1, CXCR4, NDRG3, IFNAR1, PLPP1, MSN, ARMC10, GJC3, POLE3, ANKRD55, TEX9, BMP2K, NF1, LMBRD1, GNG2, POLR3K, STOM, TEF, XCL1, ABCG2, CDC25C, USP3, RNLS, ADAMTS6, HTRA2, TRIP10, SLC37A2, PUM1, RPL13, KLF12, TIGIT, CLEC4E, LAIR1, TMEM151B, JADE3, BLMH, TRIB3, BCAS3, PWP1, CRYBG1, WDR77, TK2, EFHC2, SEC62, GTF2IRD1, ALOXE3, B9D1, EHD3, BLVRB, FIGNL1, TEDC1, GPSM2, GAB1, IFT46, NRK, KLB, AHCYL2, TNFSF9, PLAAT3, CDC42EP3, CCDC28B, IL1B, DCHS1, USP28, MEGF9, ZNF677, TMIGD1, CCL19, IL4, ECH1, ANXA4, RD3, CD44, H3C4, TULP4, RBPJ, TREML1, USP21, LSM6, CACNA1B, STING1, SH2D4A, KLHL9, GPX7, IDH2, PCCB, KCNK7, HTR2B, TMEM214, ZNF703, DMTN, KRTAP13-1, GREB1, MCM6, H2BC17, SMAGP, CDT1, ICE2, MLANA, SYAP1, IFI35, RAB3GAP2, PARP8, SAMD8, SCAF1, PPIL2, ZNF225, KALRN, FCER1G, GET3, DHRS11, KIF15, FNBP4, GRIN2C, SESTD1, MTERF4, MDH1, TLCD1, CERS6, FASTK, ZSCAN12, PIGA, CEBPB, MLLT6, RAN, DENND3, TRMT2A, KNCN, PRAM1, THAP11, EIF4A1, VAV2, SAT1, MUCL1, ST3GAL2, TMEM222, TRIM56, DPP4, PYHIN1, UBL4A, PPA1, TDRP, CORT, CALCOCO2, GALNT18, SLC9A5, DNAJC6, CNGA1, FCER1A, SPSB1, CDC42SE2, CCSAP, HUS1, OR52N4, CD14, SMIM11, UNC119B, MCM5, CD33, MAB21L4, BMPR2, STAC3, FXYD5, SYTL2, PFN2, EPSTI1, GALM, ABHD10, ADRM1, CEP68, SHISA5, H2BC5, GJB3, MPC2, RAP2B, TMEM64, ISG20, RNF113A, FOXJ3, COPS5, GBP4, PUS7L, RPL6, TF, NEURL3, KIF2C, MED1, EMC2, IGF2R, GLUD1, BRD4, ADARB2, GBP5, MFSD2A, SCFD2, NMB, TPCN2, RALB, NFKBIZ, MSRB1, RAMP1, WHAMM, SCGB3A2, SYCP2L, S1PR5, SPINK2, CYP4V2, CYSLTR2, RAB32, THTPA, ABCB9, F2R, EPAS1, SDHB, FEZ1, EPX, SPC24, SLC4A11, NME7, BYSL, MRPL3, FXYD6, DCLK2, OPHN1, DMD, RTP3, UBXN1, ADIPOR2, MNS1, SLC9B2, TRIM23, HDGF, USP18, VDAC3, HDAC3, NCOA3, POLR3GL, ZNF799, ZRSR2, UBL7, CEP70, EIF5A2, CENPM, RBL1, ATP2B1, DCP1A, RPL3, CCT7, HLA-A, GCN1, PSMD10, PAPOLG, MYO3B, XIAP, CDKN1A, RIPK2, HMGA2, TPX2, PER3, RASSF3, NDST1, ZMYM3, DYTN, MAGED2, MEOX1, ELMO1, DIMT1, MANF, IFIT2, TAF7, PLN, MCCC2, ITGA6, MS4A1
Column: 41467_2021_22975_MOESM7_ESM.xlsx-4_Genesets_used-Unnamed_168
Caption: the core eTreg cell genes, including BATF, CCND2, CCR8, TNFRSF18, and VDR, (Supplementary Data **4**)  Supplementary Data 4

Genes (283): TAF1D, R3HDM1, GPC2, OSBPL3, ANP32A, MRPS31, CALHM4, PISD, GFPT2, DMD, NDUFS4, FRMD5, ZC3H12A, VOPP1, GABRA2, TRPV4, MINAR2, TMEM185B, TNFRSF9, MLLT3, SPNS1, MS4A18, HMGN3, PLA2G2F, STAM, IL6R, BYSL, RHOT1, ATP5ME, CHCHD2, ACKR3, DOCK3, PRC1, CHURC1, AIMP1, RAB11FIP2, AXDND1, XPNPEP3, GABARAPL1, VCF1, CLDN10, MCM9, HOXA7, CDON, RHBG, BRAF, SLC12A5, STRC, MOB1A, TIPIN, ALG1, CCDC134, MRM3, INTS14, VAMP8, GPSM1, SNCB, RFK, CENPW, TGFBR3, CXCR5, SLC7A11, BCAT2, TLCD3B, POU3F1, USP28, TIMM8B, LGALS8, SNX6, P2RY13, PCSK7, WNT1, CA12, EGFLAM, HSD17B8, CKAP4, CCDC62, BLVRA, LYN, FAM89B, ZNF225, MC2R, ELAC1, RNF14, MED7, KDM6A, MYRIP, SLC9B2, TMEM126A, LCP2, EMD, CMA1, RAP2C, UBE2W, TTC27, NKAIN4, TIPRL, NDUFB3, KDM5B, HACD3, LDLRAD4, UGP2, PDP2, NEFH, FBXO5, GID8, NAA38, MS4A6A, RAMP1, RIC3, TNFRSF8, SP6, TELO2, BCL2, SMPD3, CDC73, EIF5AL1, GGT1, NUP93, IRF5, KCTD2, RAB26, GPAA1, RPP14, MX2, RAB9A, REL, APPL2, B2M, ANKRD2, CYB561, UBE2V1, GATA3, CHD7, POFUT1, POLE3, ABO, LRRC58, SLITRK2, ABR, HEG1, FGL2, CYB5R3, LRRIQ4, HCN1, ITGB1, ADRB2, PKP4, GPX1, GAR1, CRLF2, HAUS6, ZG16, RFC3, IFIT1, PDGFRA, PPP4R2, ACSL4, LILRB4, SLC9A9, FZD5, TBK1, OGFR, NAP1L4, ABI1, PTPN13, VDAC1, FOSB, CUL9, SYT17, PSD3, TPGS1, MELK, ITGAE, SCARF2, RBPMS, PCLAF, UBE2J1, CLVS1, PSMD14, COP1, CDC50B, SLC75A1, IFT46, ETNK1, USP37, RAB3IP, TMEM40, RSAD2, TUBA8, RUFY1, NT5E, MRPS25, PARP4, FBXW8, DRG1, INPPL1, RAG1, ARSK, ENPP2, BATF, PPARGC1B, ABHD14B, ERLEC1, C1QBP, FETUB, RGS1, C1QC, EPHX3, VKORC1, CEP120, SLC7A6, ZFTRAF1, SPRR2A, OMA1, PPIH, PHACTR2, CAB39L, RTP1, KIF4A, HPCAL4, ETHE1, KLF6, USP33, LGALS3, HSPH1, GCAT, CHEK2, THBS1, WDR46, ABLIM3, BBX, RNF44, B4GALT1, RPS14, ARL4A, BEX2, MOSPD2, PPIE, IRGM, H2AZ1, PTPN12, FAF2, ANGEL2, SAMSN1, TSPAN6, CACNG4, FAP, NME1, TIMM23, RBM18, PNP, IL20RB, OMP, FLNB, ZC3H12D, RNF10, SNRPG, LPCAT2, ATOSA, COL24A1, H3C6, GRAP, DBF4, OXSM, CCT4, TXNIP, LRP11, PNKD, ERC1, DIAPH1, UBXN4, IMP4, RARA, VTI1B, TRABD2A, YEATS4, TMT1A, RPGR, PMVK, PRMT5, RPL3, LAIR1
Column: 41467_2021_22975_MOESM7_ESM.xlsx-4_Genesets_used-Unnamed_169
Caption: the core eTreg cell genes, including BATF, CCND2, CCR8, TNFRSF18, and VDR, (Supplementary Data **4**)  Supplementary Data 4

Paper: PMC8113485 (part 15 of 23)
